Paper: PMC7983032
Gene lists read by software from the paper's tables and supplementary files (Rummagene). Names were converted to human gene symbols, whatever the organism studied; row order is not kept.

Column: MSB-17-e9923-s011.xlsx-Dataset_EV13-Source
Caption: we could leverage as they are all integrated in OmniPath (Fig 5A in Dataset **EV13**)  Dataset EV13  Click here for additional data file
Genes (35): CASP3, CCR3, CEBPA, CXCL10, CXCL5, CXCL9, CXCR1, CXCR2, E2F1, E2F4, EGR1, ESR1, FOS, GATA3, IL12RB1, IL1A, IL1R2, IL23A, JAK2, JUN, MAP3K14, MAPK14, MAPK3, RELA, RELB, SP1, STAT1, STAT2, STAT3, STAT4, TNF, TNFRSF13C, TNFRSF21, TNFSF13B, TRADD

Column: MSB-17-e9923-s011.xlsx-Dataset_EV13-Target
Caption: we could leverage as they are all integrated in OmniPath (Fig 5A in Dataset **EV13**)  Dataset EV13  Click here for additional data file
Genes (40): CASP3, CCR3, CD69, CEBPA, CXCR1, CXCR2, E2F1, E2F4, EGR1, ESR1, F3, FOS, GATA3, IL12RB1, IL18, IL1R2, IL4R, IRF1, IRF7, JAK2, JUN, MAP3K14, MAPK14, MAPK3, MYC, NFKB1, NFKBIA, NOD2, RELA, RELB, RIPK2, SELE, SP1, STAT1, STAT2, STAT3, STAT4, TNFRSF13C, TNFRSF21, TRADD

Column: MSB-17-e9923-s006.xlsx-Dataset_EV14-Target_gene
Caption: these results, we investigated the drugs targeting the genes shown in Fig 5A (Dataset **EV14**)  Dataset EV14  Click here for additional data file
Genes (12): CASP3, CXCL10, ESR1, FOS, IL23A, JAK2, JUN, MAPK14, MAPK3, STAT3, TNF, TNFSF13B
